Source: Rummagene, which extracts columns of genes from supplementary tables. Genes are given as human symbols even where the study used another organism, and not in the table's order.

Genes (520): AAAS AACS ABHD18 ABHD3 ACLY ACTL6B ACTR3C ADAMTS12 ADCY7 ADK ADM5 AFF3 AGA AGPAT2 AIG1 AK5 ALAS1 ALDH7A1 ALG1 ALPI ANAPC1 ANK3 ANKDD1B ANKRD11 ANKRD62 AP1S1 APBB2 APEH APRT AQP7 ARHGAP12 ARHGAP23 ARHGAP24 ARID3A ARL17A ARMC5 ARMH1 ARPC3 ART3 ASNS ASPSCR1 ASRGL1 ATG4C ATP6V1C1 ATP8B3 BAG2 BAIAP2L1 BATF3 BEND3 BMP2K BRF1 BST1 BTBD9 C12orf76 CACNA1D CAPN8 CARD19 CARMIL1 CARMIL2 CASKIN1 CAT CCDC106 CCDC110 CCDC138 CCDC14 CCDC24 CCDC33 CCDC92 CCT3 CD40 CD63 CD81 CDC40 CDH15 CDH18 CDH3 CDH4 CDIN1 CDK14 CDK2AP2 CENPA CEP104 CEP170 CETP CHORDC1 CHST1 CHST11 CHTF8 CLDN10 CLSTN2 CNR2 CNTN5 CNTNAP4 CNTNAP5 COPB1 COX7A1 COX7C CPLX2 CREB5 CROCC CSPG5 CTC1 CTU1 CXADR DAB1 DCAF4 DCTN2 DDAH2 DENND2B DENND5A DEXI DIP2B DISP3 DIXDC1 DLG1 DLGAP2 DLL1 DNAJC8 DNHD1 DOCK3 DPP4 DPP6 DPY19L1 DUOXA1 DUSP11 DUSP22 DYNLT2B EBF3 EEF2K EHMT2 EIF3F EMB EMILIN3 EPHA5 EPHB1 EPN2 ERI1 ESPN ETFA EVI5 EXOC6B EYA4 FAM120B FAM163A FAM222B FAM227B FAS FAT3 FBRSL1 FBXO42 FBXW10B FECH FGF7 FIBCD1 FIP1L1 FLRT3 FLT3 FOXP2 FRMD1 GABARAP GABRG3 GAD1 GAD2 GALNT18 GALNT7 GALR3 GATAD2B GDPD1 GGTLC1 GIPC2 GLI4 GLIS3 GLRX3 GLYATL1 GNB4 GNG4 GOLIM4 GPC2 GPC6 GPR157 GPR4 GPRC5D GPRIN2 GRM3 GRM5 GSTM4 GTF2IRD1 H4C13 HCRTR2 HECW1 HIP1 HLA-DOA HLA-DQA2 HLA-DQB2 HLA-DRB1 HLA-DRB5 HNRNPA2B1 HSD17B11 HSD17B7 HSPE1 IL6ST IMPA2 INPP5E IRF6 IRX4 IST1 ITPRID1 ITPRIP JARID2 JOSD1 JPH4 KANSL1 KCNC3 KCNE1 KCNIP4 KCNJ5 KCNK9 KCNMB3 KCNS3 KCTD18 KIAA1217 KIF13A KLC2 KLF1 KLF4 KPNA4 KYNU LAMB2 LAP3 LARP1B LIN28A LIN54 LMAN1 LMAN2 LMCD1 LMTK1 LOXL3 LRMDA LRRC4B LRRC4C LRRK2 LRRN1 LRRTM3 LYRM2 LZTS2 MACF1 MACROD1 MACROD2 MAGI1 MAPK9 MARCKS MCC MCM2 MDH1 ME2 MED28 MEGF10 MFSD2A MICB MIF4GD MINAR1 MOB4 MOCS2 MORF4L1 MRNIP MROH1 MRPL45 MRPS18A MRPS6 MSRA MTCL3 MTERF3 MTG1 MTMR4 MTUS1 MYBL1 MYCN MYH11 MYO1F MYO1H MYPN N4BP3 NAA50 NANOS1 NDNF NEURL4 NFASC NFKB1 NIN NINL NIP7 NIPAL2 NKX6-2 NRGN NRP1 NRP2 NRROS NT5DC2 NTN1 NUP160 NUP210L OBSL1 OLFML2B OPN5 PABPC1 PABPC4 PALMD PAPPA2 PARP4 PC PCDHAC2 PDCD6 PDE4D PDE4DIP PDE9A PER2 PFDN1 PGBD5 PGM2L1 PHACTR1 PHKB PIK3R2 PILRB PJVK PKN1 PKP4 PLCG1 PLOD1 PLTP PNMT POLR3H POU5F1 POU6F2 PPIAL4A PPP1R17 PPP1R18 PPP2R2C PRDM5 PRDM8 PRKAA1 PRKCD PRKG1 PRMT7 PRR3 PRRG2 PRSS3 PSME3 PTCHD4 PTGFR PTPN20 PTPRK PTPRM PTPRN2 PXT1 QSOX2 RAB1B RAB6A RABGAP1L RANBP9 RASGEF1C RASGRP2 RASSF8 RBFA RCOR1 RDH10 REEP3 RGPD8 RHOBTB1 RND2 RNF112 RNF19A RNF216 RNF39 RNGTT RPL37 RPSA2 RPTOR RRAS2 RUNX2 RUNX3 RWDD2B RYR1 SAMD11 SARAF SBDS SCCPDH SDK1 SEMA6D SERPINA12 SH3PXD2A SHANK1 SHROOM1 SIRPG SKAP1 SLC12A2 SLC22A11 SLC25A25 SLC35F3 SLC38A4 SLC46A2 SLCO2A1 SLF1 SLITRK5 SMAD9 SMIM19 SMN1 SMURF2 SNAP29 SNTB1 SNX1 SNX14 SOCS1 SOX12 SOX5 SPAG1 SPARCL1 SPATA7 SPATC1L SPG11 SRF SRP9 SSNA1 ST8SIA1 STAMBP STARD3 STK31 STK40 STX6 SUDS3 SUFU SUPT16H SUPT3H SYDE1 SYNPO2 SYT15 SYTL2 SYTL3 TAFA5 TANGO2 TBC1D5 TBCD TBL1XR1 TDG TDP1 TDRP TEAD3 TEC TENT4A THBS1 TLK2 TMEFF2 TMEM106C TMEM171 TMEM39B TMEM45B TMEM71 TMEM91 TNFRSF18 TNIP3 TNN TNXB TONSL TOP1 TOR4A TOX2 TPM3 TPST1 TRIM58 TRPS1 TRUB2 TSC2 TTC31 TTC9 TTK TUBA1B TWSG1 TXNIP TYRO3 TYW1B UBE2V2 UBL5 UGT8 UHMK1 UNC79 UQCC1 VDAC2 VPS13D VPS37C WASHC2C WDR38 WDR47 WDR82 WHAMM WSB1 WWP2 XBP1 XPO6 YAF2 YPEL1 YPEL5 YWHAQ ZCCHC8 ZFYVE9 ZNF146 ZNF148 ZNF154 ZNF181 ZNF397 ZNF418 ZNF514 ZNF551 ZNF709 ZNF721 ZNF74 ZNF804A ZNF814 ZNF84 ZSCAN2 ZSCAN25 ZSCAN26
Column: 41467_2022_33511_MOESM9_ESM.xlsx-Data_S6-Unnamed_3
Caption: meQTL for 1228 CpG sites (Padj < 0.05; Supplementary Fig. 9 and Supplementary Data **6**)  Supplementary Data 6

Genes (541): ABCA2 ABHD16A ACO2 ACOT11 ACTL7B ACVRL1 ADAMTS15 ADAMTS8 ADARB2 ADCY2 ADGRB1 ADK AFF3 AHRR AK8 AKIRIN2 ALG10 ALG10B ALKAL2 ALKBH4 ANKRD11 ANKRD31 ANKRD62 ANXA8 ARC ARHGAP11A ARHGAP22 ARHGAP39 ARHGEF10 ARHGEF7 ASB13 ASCC3 ATP8B4 ATP9A B4GALT1 BAIAP2 BANP BCAT1 BCLAF1 BLVRA BOP1 BRD3 BRF1 BTBD8 BTN2A1 C2CD2 C2CD4C C5orf63 C6orf136 CARMIL3 CBFB CCDC125 CCDC137 CCDC32 CCDC63 CCNG1 CCZ1B CD79A CDH3 CDH4 CDK1 CDK10 CDK14 CENPH CEP170 CERS5 CETN1 CFAP100 CFB CHCHD2 CHCHD6 CHD7 CHFR CHLSN CHST13 CHSY3 CIITA CLDN7 CLUH CNNM2 COL4A2 COLEC12 COPZ1 COX10 CPNE8 CROCC CSMD3 CTCF CTDP1 CTNNA3 CWH43 CYRIA CYTH3 DCTD DCUN1D4 DECR2 DEFB116 DEFB135 DIP2A DLGAP2 DMBT1 DNAJC13 DOC2B DOCK1 DPY19L1 DRC4 DUX4 DYNC2I1 EDNRA EFCAB13 EHMT1 ENOSF1 ENOX1 EOMES EPHA3 EPHB1 ERICH1 ERV3-1 EXD3 EXOC6B EYS FAR2 FAT3 FBXL13 FBXL17 FBXO42 FCGR2A FGF22 FKBP6 FLRT2 FOSL1 FOXK1 FRMPD2 FZD9 GABRG1 GARIN1A GATD1 GDF2 GEN1 GLB1 GLTP GNL1 GP6 GPC6 GPD2 GRB14 GRIK3 GRM3 GSTT4 GUSB H2AC19 H4C1 H4C8 HCN1 HELT HFE HHAT HLA-DQA1 HLA-DQB1 HLA-DRA HLA-E HLA-F HS6ST3 HSF1 ICOSLG IFFO2 ILRUN INPP5A INTU IQCE IRF4 ITCH JUN KANSL1 KASH5 KAZN KCNG2 KCNN3 KCNQ1 KCNQ5 KCTD16 KDM4B KDM5B KIF24 KIF7 KIT KLHDC4 KNDC1 LANCL2 LARP4B LMAN1L LMNB2 LMTK1 LRRC74A LRRFIP1 LSM5 MACF1 MACROD2 MAD1L1 MAD2L1 MAGI1 MAP2K3 MAPK10 MAPK8 MAPKAP1 MAPT MARK2 MDFIC MEFV MERTK METRNL MGA MGMT MICALL2 MMD2 MMUT MOB2 MOCS1 MON1B MORN1 MPIG6B MRGPRX3 MRM2 MRPS24 MTA1 MTRF1L MUC22 MUC5B MYLK3 MYO1F MYSM1 MYT1L NACC2 NAIP NDST3 NECAP2 NFATC1 NFATC3 NFKB1 NFKBIA NFKBIE NLRC5 NOA1 NOC4L NOL4 NOTCH2 NOTCH4 NPIPB7 NSF NUDT2 NUMB NUPR2 NUTM2F OCLN OMA1 OR12D3 OR14J1 OR5I1 OR5T2 OR5V1 ORC6 OSBPL7 OTOG OTOR OTP OTUD1 OVCH1 PARD3B PARP4 PAX8 PAXX PCGF3 PDE1C PDK1 PDXDC1 PDXK PELO PES1 PGM2L1 PKIA PKP3 PLEKHB1 PLET1 PLPPR5 PLXNA1 PMFBP1 POLRMT POM121L12 POR PPP1R12B PPP1R36 PRDM15 PRDM4 PRDM5 PRH1 PRKG1 PRMT2 PROP1 PRR21 PRRT1 PRSS12 PRSS16 PRSS3 PTCH1 PTCHD3 PTCHD4 PTGDR PTN PTPN20 PTPRN2 QTGAL RAB11FIP3 RABGAP1L RAD51AP2 RADIL RARRES2 RCN2 REG4 REPIN1 RFT1 RGS18 RHOT1 RIMBP2 RIMS1 RIN3 RIPOR1 RMND5A RNF144A RNF223 RPH3AL RPS5 RPS6KA2 RPSA2 S100A1 SACK1B SALL3 SCAPER SDK1 SENP7 SETD2 SFTPA1 SFTPD SH2D2A SH3PXD2A SHANK2 SIRT3 SKI SLC27A6 SLC38A1 SLC38A6 SLC41A3 SLC44A4 SLC71A2 SLC7A5 SLIT2 SMOC2 SMYD3 SNAPC4 SNW1 SOX1 SPART SPATA21 SPATA6L SPIRE2 SSTR1 ST6GALNAC3 STXBP4 SV2C SYK SYT1 SYT10 SYT8 TACSTD2 TAF9 TAFA5 TANGO6 TBC1D14 TBC1D22A TBCD TBL1XR1 TBP TBX6 TBXT TCAIM TEAD4 TEX44 THADA THOP1 TIGD3 TIGD7 TMEM132B TMEM18 TMEM248 TMEM63C TMEM98 TNFAIP2 TNS3 TNXB TOLLIP TRIM28 TRMT10C TSNARE1 TTC28 TTC8 TUBB8 TULP1 TXNRD3 TYR TYRO3 TYRP1 TYW1 UACA UBD UBE2M UBTFL1 UGT2B17 UNC93A USP8 VAV2 VENTX WDR27 WDR87 WSB1 YAE1 YJU2B ZBED5 ZBTB37 ZBTB38 ZCCHC14 ZFP1 ZFP2 ZFP28 ZFP30 ZFP57 ZFP82 ZFP90 ZFTRAF1 ZKSCAN8 ZNF100 ZNF117 ZNF132 ZNF146 ZNF154 ZNF155 ZNF16 ZNF169 ZNF215 ZNF229 ZNF23 ZNF230 ZNF256 ZNF257 ZNF260 ZNF263 ZNF266 ZNF268 ZNF28 ZNF282 ZNF283 ZNF311 ZNF333 ZNF33A ZNF37A ZNF391 ZNF398 ZNF417 ZNF419 ZNF425 ZNF429 ZNF431 ZNF439 ZNF441 ZNF443 ZNF45 ZNF461 ZNF468 ZNF471 ZNF484 ZNF485 ZNF488 ZNF493 ZNF503 ZNF519 ZNF527 ZNF528 ZNF540 ZNF543 ZNF544 ZNF550 ZNF559 ZNF568 ZNF569 ZNF573 ZNF577 ZNF584 ZNF585B ZNF587 ZNF600 ZNF606 ZNF607 ZNF609 ZNF611 ZNF614 ZNF619 ZNF626 ZNF629 ZNF648 ZNF66 ZNF667 ZNF675 ZNF676 ZNF681 ZNF682 ZNF69 ZNF699 ZNF718 ZNF728 ZNF729 ZNF732 ZNF736 ZNF75A ZNF761 ZNF764 ZNF765 ZNF772 ZNF780A ZNF793 ZNF799 ZNF813 ZNF83 ZNF837 ZNF85 ZNF862 ZNF878 ZNF879 ZNF891 ZNF90 ZNF92 ZNF98 ZSCAN20 ZSCAN31
Column: 41467_2022_33511_MOESM9_ESM.xlsx-Data_S6-Unnamed_7
Caption: meQTL for 1228 CpG sites (Padj < 0.05; Supplementary Fig. 9 and Supplementary Data **6**)  Supplementary Data 6

Genes (981): AATF ADNP AEBP2 AFF1 AFF4 AGO1 AGO2 AHR AHRR APC AR ARHGAP35 ARID1A ARID1B ARID2 ARID3A ARID4B ARID5B ARNT ARRB1 ASCL1 ASH1L ASH2L ASXL1 ATF1 ATF2 ATF3 ATF4 ATF7 ATRX BACH1 BACH2 BAP1 BATF BATF3 BCL11A BCL11B BCL3 BCL6 BCL6B BCLAF1 BCOR BDP1 BHLHE22 BHLHE40 BMAL1 BMI1 BMPR1A BRCA1 BRD1 BRD2 BRD3 BRD4 BRD9 BRF2 CAVIN1 CBFA2T2 CBFA2T3 CBFB CBLL2 CBX1 CBX2 CBX3 CBX4 CBX5 CBX8 CC2D1A CCAR2 CCNT2 CD74 CDC5L CDK2 CDK6 CDK7 CDK8 CDK9 CDX2 CEBPA CEBPB CEBPD CEBPG CEBPZ CHAMP1 CHD1 CHD2 CHD4 CHD7 CHD8 CIITA CLOCK COBLL1 CREB1 CREB3 CREB3L1 CREBBP CREM CRY1 CSNK2A1 CTBP1 CTBP2 CTCF CTCFL CTNNB1 CUX1 CXXC4 DACH1 DAXX DDX20 DDX21 DDX5 DEAF1 DEK DIDO1 DMAP1 DNMT1 DNMT3B DPF1 DPF2 DRAP1 DUX4 E2F1 E2F4 E2F5 E2F6 E2F7 E2F8 E4F1 EBF1 EBF3 EED EGLN2 EGR1 EGR2 EHF EHMT2 ELF1 ELF3 ELF4 ELF5 ELK1 ELK4 ELL ELL2 EMSY EOMES EP300 EP400 EPAS1 ERF ERG ESR1 ESR2 ESRRA ETS1 ETS2 ETV1 ETV4 ETV5 ETV6 EWSR1 EZH1 EZH2 FANCL FEZF1 FIP1L1 FLI1 FOS FOSL1 FOSL2 FOXA1 FOXA2 FOXA3 FOXF1 FOXJ2 FOXK1 FOXK2 FOXM1 FOXO1 FOXO3 FOXP1 FOXP2 FUS GABPA GABPB1 GATA1 GATA2 GATA3 GATA4 GATA6 GATAD1 GATAD2A GATAD2B GFI1 GFI1B GLI2 GLI4 GLIS1 GLIS2 GLYR1 GMEB1 GMEB2 GRHL2 GRHL3 GSPT2 GTF2A2 GTF2B GTF2F1 GTF3C1 GTF3C2 GTF3C5 HAND2 HBP1 HCFC1 HCFC1R1 HDAC1 HDAC2 HDAC3 HDAC6 HDAC8 HDGF HES1 HEXIM1 HHEX HIC1 HIF1A HINFP HLF HMBOX1 HMG20A HMGB1 HMGB2 HMGN3 HMGXB4 HNF1A HNF1B HNF4A HNF4G HNRNPH1 HNRNPK HNRNPL HNRNPLL HNRNPUL1 HOMEZ HOXA9 HOXB13 HOXC5 HSF1 ICE1 ICE2 ID3 IKZF1 IKZF2 IKZF3 IKZF5 ILF3 ILK INO80 INSM2 INTS11 INTS13 IRF1 IRF2 IRF3 IRF4 IRF5 IRF9 ISL1 JARID2 JDP2 JMJD1C JMJD6 JUN JUNB JUND KAT2B KAT8 KCNH6 KDM1A KDM3A KDM4A KDM4B KDM4C KDM5A KDM5B KDM6A KDM6B KLF1 KLF10 KLF12 KLF13 KLF14 KLF15 KLF16 KLF17 KLF3 KLF4 KLF5 KLF6 KLF7 KLF8 KLF9 KMT2A KMT2B KMT2D L3MBTL2 L3MBTL4 LCORL LDB1 LEF1 LEO1 LHX2 LMO1 LMO2 LYL1 MAF MAF1 MAFB MAFF MAFG MAFK MAML3 MAX MAZ MBD1 MBD2 MBD3 MBD4 MCM3 MCM5 MCM7 MCRS1 MECOM MED1 MED12 MED26 MEF2A MEF2B MEF2C MEF2D MEIS1 MEIS2 MEN1 MGA MIER1 MIER2 MIER3 MITF MIXL1 MLLT1 MLLT3 MLX MNT MORC2 MPHOSPH8 MRTFA MRTFB MTA1 MTA2 MTA3 MXD3 MXD4 MXI1 MYB MYBL2 MYC MYCN MYF5 MYNN MYOD1 MYOG MZF1 NAB2 NANOG NBN NCAPH2 NCOA1 NCOA2 NCOA3 NCOA4 NCOA6 NCOR1 NCOR2 NELFA NEUROD1 NEUROG2 NFATC1 NFATC3 NFE2 NFE2L1 NFE2L2 NFIA NFIB NFIC NFIL3 NFKB1 NFKB2 NFKBIA NFKBIZ NFRKB NFXL1 NFYA NFYB NFYC NIPBL NKX2-1 NKX2-2 NKX2-5 NKX3-1 NME2 NONO NOTCH1 NOTCH3 NR0B1 NR1H2 NR1H3 NR2C1 NR2C2 NR2F1 NR2F2 NR2F6 NR3C1 NR4A1 NR5A2 NRF1 NRIP1 NSD2 NUFIP1 NUTM1 OCA2 OGG1 ONECUT1 OSR2 OTX2 OVOL3 PAF1 PALB2 PATZ1 PAX5 PAX6 PAX7 PAX8 PBX1 PBX2 PBX3 PBX4 PCBP1 PCBP2 PCGF1 PCGF2 PDX1 PGR PHB2 PHF20 PHF21A PHF5A PHF8 PHIP PHOX2B PIAS1 PITX3 PKNOX1 PLAG1 PML POU2F1 POU2F2 POU2F3 POU4F2 POU5F1 PPARG PRDM1 PRDM10 PRDM14 PRDM2 PRDM4 PRDM6 PRDM9 PRKDC PROX1 PRPF4 PSIP1 PTBP1 PTTG1 PYGO2 RAD21 RAD51 RARA RB1 RBAK RBBP5 RBFOX2 RBM14 RBM22 RBM25 RBM34 RBM39 RBP2 RBPJ RCOR1 RCOR2 RELA RELB REPIN1 REST RFX1 RFX2 RFX3 RFX5 RLF RNF2 RUNX1 RUNX1T1 RUNX2 RUNX3 RUVBL1 RUVBL2 RXRA RXRB RYBP SAFB SALL2 SALL4 SAP130 SAP30 SATB1 SCRT1 SCRT2 SETDB1 SETX SFMBT1 SFPQ SIN3A SIN3B SIRT6 SIX2 SIX4 SIX5 SKI SKIL SMAD1 SMAD2 SMAD3 SMAD4 SMAD5 SMARCA2 SMARCA4 SMARCA5 SMARCB1 SMARCC1 SMARCC2 SMARCE1 SMC1A SMC3 SNAI2 SNAPC1 SNAPC4 SND1 SNIP1 SNRNP70 SOX10 SOX11 SOX13 SOX2 SOX4 SOX5 SOX6 SOX9 SP1 SP140 SP2 SP3 SP4 SP5 SP7 SPDEF SPI1 SPIB SPIN1 SRC SREBF1 SREBF2 SRF SRSF3 SRSF4 SS18 SSRP1 STAG1 STAG2 STAT1 STAT2 STAT3 STAT5A STAT5B SUPT16H SUPT5H SUZ12 TAF1 TAF15 TAF2 TAF3 TAF7 TAF9B TAL1 TARDBP TASOR TBL1X TBL1XR1 TBP TBX2 TBX21 TBX3 TBX5 TBXT TCF12 TCF25 TCF3 TCF4 TCF7 TCF7L2 TCOF1 TEAD1 TEAD2 TEAD3 TEAD4 TERF1 TERF2 TERT TET2 TF TFAP2A TFAP2C TFAP4 TFDP1 TFE3 TGIF2 THAP1 THAP11 THRA THRAP3 THRB TLE3 TOP1 TOP2A TP53 TP63 TP73 TRIM22 TRIM24 TRIM25 TRIM28 TRIP13 TRPS1 TSC22D4 TSHZ1 TWIST1 U2AF1 U2AF2 UBN1 UBTF USF1 USF2 USP7 VDR VEZF1 WDHD1 WT1 XBP1 XRCC5 YAP1 YBX1 YBX3 YY1 YY2 ZBED1 ZBTB1 ZBTB10 ZBTB11 ZBTB12 ZBTB14 ZBTB16 ZBTB17 ZBTB18 ZBTB2 ZBTB20 ZBTB21 ZBTB24 ZBTB26 ZBTB33 ZBTB40 ZBTB42 ZBTB44 ZBTB48 ZBTB5 ZBTB6 ZBTB7A ZBTB7B ZBTB8A ZC3H11A ZC3H8 ZEB1 ZEB2 ZFHX2 ZFP14 ZFP28 ZFP3 ZFP36 ZFP37 ZFP42 ZFP64 ZFP69B ZFP91 ZFX ZGPAT ZHX1 ZHX2 ZIC2 ZIM3 ZKSCAN1 ZKSCAN2 ZKSCAN5 ZKSCAN8 ZMIZ1 ZMYM2 ZMYM3 ZMYND11 ZMYND8 ZNF10 ZNF101 ZNF114 ZNF12 ZNF121 ZNF124 ZNF132 ZNF133 ZNF134 ZNF135 ZNF140 ZNF141 ZNF143 ZNF146 ZNF148 ZNF157 ZNF16 ZNF169 ZNF17 ZNF175 ZNF18 ZNF180 ZNF182 ZNF184 ZNF189 ZNF19 ZNF197 ZNF2 ZNF202 ZNF205 ZNF207 ZNF213 ZNF217 ZNF22 ZNF221 ZNF222 ZNF223 ZNF23 ZNF239 ZNF24 ZNF248 ZNF257 ZNF26 ZNF260 ZNF263 ZNF264 ZNF266 ZNF267 ZNF273 ZNF274 ZNF28 ZNF280A ZNF280D ZNF281 ZNF282 ZNF283 ZNF284 ZNF3 ZNF30 ZNF300 ZNF302 ZNF304 ZNF311 ZNF316 ZNF317 ZNF318 ZNF320 ZNF322 ZNF324 ZNF329 ZNF331 ZNF333 ZNF334 ZNF335 ZNF337 ZNF34 ZNF341 ZNF343 ZNF35 ZNF350 ZNF354B ZNF362 ZNF366 ZNF37A ZNF383 ZNF384 ZNF391 ZNF394 ZNF395 ZNF398 ZNF404 ZNF407 ZNF41 ZNF410 ZNF416 ZNF417 ZNF423 ZNF425 ZNF426 ZNF429 ZNF431 ZNF433 ZNF436 ZNF44 ZNF440 ZNF441 ZNF444 ZNF445 ZNF449 ZNF460 ZNF467 ZNF468 ZNF479 ZNF48 ZNF480 ZNF483 ZNF485 ZNF488 ZNF490 ZNF496 ZNF501 ZNF506 ZNF507 ZNF510 ZNF512 ZNF512B ZNF513 ZNF518A ZNF519 ZNF524 ZNF528 ZNF530 ZNF532 ZNF534 ZNF543 ZNF547 ZNF548 ZNF549 ZNF554 ZNF555 ZNF557 ZNF558 ZNF560 ZNF561 ZNF563 ZNF565 ZNF566 ZNF571 ZNF573 ZNF574 ZNF577 ZNF579 ZNF580 ZNF584 ZNF585A ZNF585B ZNF586 ZNF589 ZNF592 ZNF595 ZNF596 ZNF597 ZNF600 ZNF605 ZNF610 ZNF611 ZNF613 ZNF614 ZNF616 ZNF621 ZNF622 ZNF623 ZNF624 ZNF626 ZNF629 ZNF639 ZNF641 ZNF644 ZNF649 ZNF652 ZNF654 ZNF660 ZNF662 ZNF664 ZNF667 ZNF669 ZNF671 ZNF674 ZNF675 ZNF677 ZNF680 ZNF681 ZNF687 ZNF692 ZNF695 ZNF697 ZNF7 ZNF701 ZNF704 ZNF707 ZNF708 ZNF714 ZNF716 ZNF730 ZNF736 ZNF740 ZNF747 ZNF750 ZNF75A ZNF76 ZNF765 ZNF766 ZNF768 ZNF770 ZNF776 ZNF777 ZNF778 ZNF780A ZNF783 ZNF784 ZNF785 ZNF786 ZNF791 ZNF792 ZNF8 ZNF808 ZNF816 ZNF823 ZNF83 ZNF830 ZNF837 ZNF84 ZNF843 ZNF846 ZNF85 ZNF860 ZNF891 ZNF90 ZNF92 ZNF93 ZSCAN16 ZSCAN18 ZSCAN2 ZSCAN21 ZSCAN22 ZSCAN23 ZSCAN26 ZSCAN29 ZSCAN30 ZSCAN31 ZSCAN4 ZSCAN5A ZSCAN5C ZXDB ZXDC ZZZ3
Column: 41467_2022_33511_MOESM7_ESM.xlsx-Data_S4-Unnamed_3
Caption: However, when adjusting for blood cell composition, including CD**4**  Supplementary Data 4

Genes (194): AARD ABCB11 ACTA1 ACTN1 ADAM12 ADGRD1 ADGRG6 ADH4 AFAP1 AHSP ALOX5AP AMD1 ANKLE2 ANKRD13A APOE ARHGAP25 ARHGEF18 ARMC5 ASAH1 ASPA ASTN2 ATG10 ATG9B ATP6V1A ATP8B4 B4GALT1 BACE2 BCKDHA BICC1 BLM BLVRA BMAL1 CACNA1C CCDC6 CCND3 CD247 CD81 CEACAM21 CERT1 CHDH CHRNA7 CHST15 CIB2 CLEC3B CLEC4C CNTLN COPS3 CRIM1 CRYBB2 CTDP1 CTIF CTSB CYREN DDX10 DGKG DHX35 DIP2C DMXL2 DOCK4 DOCK9 ENOSF1 EPHB2 ERGIC1 ERICH1 ESF1 ESYT2 EVPL EXOC1 EXOC2 FAM178B FCER1A FGFR2 FGGY FIGN FKBP5 FLRT2 FYN GALNT9 GLIPR1 GLIPR2 GLIS3 GLRX3 GNG7 GNS GSTM3 HADH HDAC4 HLCS HTR2A IL10 ISLR ITM2C ITSN1 KALRN KANSL1 KCNJ10 KCTD11 KLF12 LBX2 LCNL1 LGR6 LIMCH1 LRRC8B LRRFIP2 MAP3K7CL MGST3 MOGAT1 MSC MYBPC1 NAGK NAXD NCEH1 NEDD1 NOL9 OR2B11 OSBPL10 P2RY14 PCBP3 PCGF3 PCNX2 PDE6C PELI2 PEX5 PHACTR1 PIK3C2B PKNOX2 PLA1A PLAT PLB1 PLCH2 POLE POP4 POT1 PPL PRKACB PRKAR1B PRKCZ PRKG1 PRR4 PSMB9 PTPN21 RAB11FIP3 RAB31 RAP1A RARRES1 RASA3 RBPMS RPTOR SELL SERINC5 SETD9 SH2D1B SH3BP4 SH3PXD2A SLC2A4 SLC35D3 SLC6A18 SLC7A6 SMC1B SMCO2 SMIM19 SORCS1 SPEN SPTBN1 STARD13 STK39 SUN1 SYMPK SYNE1 SYT5 TAFA5 TESPA1 TFB1M TGFB1I1 THBS4 TMEM87B TNNI3 TOX TOX2 TRAM2 TTLL4 UBE2W UBR4 USP22 VAV1 XPNPEP1 YWHAQ ZBTB46 ZC2HC1A ZCCHC7 ZDHHC17 ZFYVE19 ZMIZ1 ZNF423
Column: 41467_2022_33511_MOESM6_ESM.xlsx-Data_S3-Unnamed_3
Caption: of the strongest cell-composition-mediated effects of CMV infection was observed in an intron of DNMT**3**  Supplementary Data 3

Genes (259): ABCB11 ABHD2 ACTA1 ACTN1 ADAM12 ADGRD1 ADGRG6 AFAP1 AGBL3 ALOX5AP AMD1 ARHGAP25 ARHGEF18 ARMC12 ARMC5 ASAH1 ASPA ASTN2 ATG10 ATG9B ATP5IF1 ATP6V1A ATP8B4 B4GALT1 BACE2 BCKDHA BCL2 BET1 BICC1 BLM BLVRA BMAL1 BTBD19 BTBD3 BUB1B C1D CACNA1C CCDC167 CCDC6 CCDC8 CCNI CD247 CD81 CD83 CDH6 CDK10 CDKN1A CEACAM21 CERT1 CHRNA7 CHST15 CHST2 CIB2 CLEC3B CLEC4C CLMN COPS3 CRIM1 CRIPT CRYBB2 CTDP1 CTIF CTSB CTSC DAAM1 DDX10 DGKG DHX35 DIP2C DMXL2 DNAAF3 DNAJC17 DOCK9 DPYSL3 ENOSF1 EPPK1 ERGIC1 ERICH1 ESF1 ESYT2 ETS1 EVPL EXOC1 EXOC2 FAM178B FBRSL1 FBXO5 FCER1A FGFR2 FGGY FLRT2 FYN GALNT9 GET4 GIT2 GLIPR1 GLIPR2 GLIS3 GLRX3 GNG7 GNS GOLGA3 GSTM3 HADH HDAC4 HLCS HLX HMG20A HNRNPLL HPGD HPS3 HTR2A IGF2 IL10 ISLR ITGA6 ITM2C ITSN1 KALRN KANSL1 KCNJ10 KLF12 KPNA3 LBX2 LGR6 LIMCH1 LIPG LRRC32 LRRC8B LRRFIP2 LTB4R MAP3K7CL MAPRE2 MBP MED12L MEST MGST3 MICAL2 MOGAT1 MSC MYBPC1 NABP1 NAGK NAV1 NAXD NCEH1 NEDD1 NEURL4 NOL9 NUP93 OR2B11 OR2K2 OSBPL10 P2RY1 PARP11 PCBP3 PCGF3 PCNX2 PCSK1 PDGFRA PELI2 PEX10 PEX5 PHACTR1 PIK3C2B PIK3IP1 PIPOX PITPNM2 PLA1A PLAT PLB1 POLE POP4 PRH1 PRKACB PRKAR1B PRKCZ PRKG1 PRR18 PSMB9 PTGDS PTPN21 RAB11FIP3 RAB31 RAP1A RAPGEF5 RARRES1 RASA3 RBPMS RHOH RPS6KA1 RPTOR RUSF1 RYBP SELL SERINC5 SETD9 SH2D1B SH3PXD2A SIK1 SLC24A3 SLC25A36 SLC2A4 SLC35D3 SLC35F4 SLC46A3 SLC6A18 SLC7A6 SLC8A1 SMC1B SMCO2 SMIM19 SNX18 SNX29 SORCS1 SPEN SPTBN1 STARD13 STK36 STK39 SUPT3H SYMPK SYNE1 TAB1 TAF8 TAFA5 TESPA1 TEX10 TFB1M THADA THBS4 TMEM135 TMEM87B TNFAIP3 TNK2 TOP1MT TOX TRAM2 TRIM9 TWSG1 UBE2W UBR4 USP12 USP22 VAV1 WNT5B XAF1 XPNPEP1 YWHAQ YWHAZ ZBTB18 ZBTB46 ZC2HC1A ZCCHC7 ZDHHC17 ZMIZ1 ZNF138 ZNF423 ZNF804B
Column: 41467_2022_33511_MOESM6_ESM.xlsx-Data_S3-Unnamed_6
Caption: of the strongest cell-composition-mediated effects of CMV infection was observed in an intron of DNMT**3**  Supplementary Data 3

Paper: PMC9537159
